Paper: PMC13398636
Gene lists read by software from the paper's tables and supplementary files (Rummagene). Names were converted to human gene symbols, whatever the organism studied; row order is not kept.

Column: MOL2-9999-0-s001.docx-0-Primer; MOL2-20-2323-s001.docx-0-Primer
Genes (15): BST2, CXCL10, GBP4, HERC6, IFI6, IFIT3, IFITM1, IFNAR1, KDM1B, MX1, OAS1, PLSCR1, SOCS1, STAT1, USP18
